Paper: PMC6547541 (part 19 of 20)
Source: Rummagene, which extracts columns of genes from supplementary tables. Genes are given as human symbols even where the study used another organism, and not in the table's order.

Column: 13059_2019_1713_MOESM2_ESM.xlsx-Betw_DN-Unnamed_96
Caption: regulatory changes that are invisible to current analytical approaches. Thus, we generated healthy and T**2**  MSigDB enrichments for gene sets with altered centrality. (XLSX 14300 kb)
Genes (8): PPRC1, WWC1, RAB11B, YWHAQ, SCRT2, POLDIP3, RBM15B, TICAM1

Column: 13059_2019_1713_MOESM2_ESM.xlsx-Betw_DN-Unnamed_97
Caption: regulatory changes that are invisible to current analytical approaches. Thus, we generated healthy and T**2**  MSigDB enrichments for gene sets with altered centrality. (XLSX 14300 kb)
Genes (8): POLR2A, PRDM16, YAP1, RAB27A, TRADD, ZNF524, SFPQ, REL

Column: 13059_2019_1713_MOESM2_ESM.xlsx-Betw_DN-Unnamed_98
Caption: regulatory changes that are invisible to current analytical approaches. Thus, we generated healthy and T**2**  MSigDB enrichments for gene sets with altered centrality. (XLSX 14300 kb)
Genes (9): RAB2A, ZNF710, TRIM25, SFRP5, YWHAQ, PRKAR1A, RELA, POLR2H, PRRX1

Column: 13059_2019_1713_MOESM2_ESM.xlsx-Betw_DN-Unnamed_99
Caption: regulatory changes that are invisible to current analytical approaches. Thus, we generated healthy and T**2**  MSigDB enrichments for gene sets with altered centrality. (XLSX 14300 kb)
Genes (8): ZC3H12A, RAB27A, SIRT7, PRRX1, RAB6A, RNF40, PPRC1, TRIM26

Column: 13059_2019_1713_MOESM2_ESM.xlsx-Betw_DN-Unnamed_100
Caption: regulatory changes that are invisible to current analytical approaches. Thus, we generated healthy and T**2**  MSigDB enrichments for gene sets with altered centrality. (XLSX 14300 kb)
Genes (7): PRDM16, ZNF205, RALY, TRIM31, SMAD1, RTF1, RBM14

Column: 13059_2019_1713_MOESM2_ESM.xlsx-Betw_DN-Unnamed_101
Caption: regulatory changes that are invisible to current analytical approaches. Thus, we generated healthy and T**2**  MSigDB enrichments for gene sets with altered centrality. (XLSX 14300 kb)
Genes (6): REL, RBM15B, TRIM38, PRRX1, SMARCA4, SAP18

Column: 13059_2019_1713_MOESM2_ESM.xlsx-Betw_DN-Unnamed_102
Caption: regulatory changes that are invisible to current analytical approaches. Thus, we generated healthy and T**2**  MSigDB enrichments for gene sets with altered centrality. (XLSX 14300 kb)
Genes (6): RELA, SCRT1, REL, TRIM5, SMO, PTPN22

Column: 13059_2019_1713_MOESM2_ESM.xlsx-Betw_DN-Unnamed_103
Caption: regulatory changes that are invisible to current analytical approaches. Thus, we generated healthy and T**2**  MSigDB enrichments for gene sets with altered centrality. (XLSX 14300 kb)
Genes (7): RELA, SNCA, RAB27A, SCRT2, RTF1, RHOG, YAP1

Column: 13059_2019_1713_MOESM2_ESM.xlsx-Betw_DN-Unnamed_104
Caption: regulatory changes that are invisible to current analytical approaches. Thus, we generated healthy and T**2**  MSigDB enrichments for gene sets with altered centrality. (XLSX 14300 kb)
Genes (7): RNF25, RHOG, SFPQ, RBM14, RUNX1, SNX6, ZC3H12A

Column: 13059_2019_1713_MOESM2_ESM.xlsx-Betw_DN-Unnamed_105
Caption: regulatory changes that are invisible to current analytical approaches. Thus, we generated healthy and T**2**  MSigDB enrichments for gene sets with altered centrality. (XLSX 14300 kb)
Genes (6): RTF1, SREBF2, RUVBL2, REL, RNF40, SFRP5

Column: 13059_2019_1713_MOESM2_ESM.xlsx-Betw_DN-Unnamed_106
Caption: regulatory changes that are invisible to current analytical approaches. Thus, we generated healthy and T**2**  MSigDB enrichments for gene sets with altered centrality. (XLSX 14300 kb)
Genes (6): RUNX1, SAFB, SRSF9, RELA, RPS23, SIRT7

Column: 13059_2019_1713_MOESM2_ESM.xlsx-Betw_DN-Unnamed_107
Caption: regulatory changes that are invisible to current analytical approaches. Thus, we generated healthy and T**2**  MSigDB enrichments for gene sets with altered centrality. (XLSX 14300 kb)
Genes (6): SMAD1, SAFB, SUPT4H1, RUVBL2, SAP18, RHOG

Column: 13059_2019_1713_MOESM2_ESM.xlsx-Betw_DN-Unnamed_108
Caption: regulatory changes that are invisible to current analytical approaches. Thus, we generated healthy and T**2**  MSigDB enrichments for gene sets with altered centrality. (XLSX 14300 kb)
Genes (6): SMARCA4, SAFB, RNF25, TAGLN3, SCRT1, SCRT2

Column: 13059_2019_1713_MOESM2_ESM.xlsx-Betw_DN-Unnamed_109
Caption: regulatory changes that are invisible to current analytical approaches. Thus, we generated healthy and T**2**  MSigDB enrichments for gene sets with altered centrality. (XLSX 14300 kb)
Genes (6): SDF2, RTF1, TBL1Y, SCRT2, SAV1, SMO

Column: 13059_2019_1713_MOESM2_ESM.xlsx-Betw_DN-Unnamed_110
Caption: regulatory changes that are invisible to current analytical approaches. Thus, we generated healthy and T**2**  MSigDB enrichments for gene sets with altered centrality. (XLSX 14300 kb)
Genes (6): SFPQ, SNCA, SMAD6, RUNX1, SETD7, TCF3

Column: 13059_2019_1713_MOESM2_ESM.xlsx-Betw_DN-Unnamed_111
Caption: regulatory changes that are invisible to current analytical approaches. Thus, we generated healthy and T**2**  MSigDB enrichments for gene sets with altered centrality. (XLSX 14300 kb)
Genes (5): RUVBL2, SNX6, SIRT7, TGIF1, SMO

Column: 13059_2019_1713_MOESM2_ESM.xlsx-Betw_DN-Unnamed_112
Caption: regulatory changes that are invisible to current analytical approaches. Thus, we generated healthy and T**2**  MSigDB enrichments for gene sets with altered centrality. (XLSX 14300 kb)
Genes (5): TGIF2, SNCA, SIX2, SREBF2, SAFB

Column: 13059_2019_1713_MOESM2_ESM.xlsx-Betw_DN-Unnamed_113
Caption: regulatory changes that are invisible to current analytical approaches. Thus, we generated healthy and T**2**  MSigDB enrichments for gene sets with altered centrality. (XLSX 14300 kb)
Genes (5): SPPL3, SLC9A1, SAV1, TRIM31, SRSF9

Column: 13059_2019_1713_MOESM2_ESM.xlsx-Betw_DN-Unnamed_114
Caption: regulatory changes that are invisible to current analytical approaches. Thus, we generated healthy and T**2**  MSigDB enrichments for gene sets with altered centrality. (XLSX 14300 kb)
Genes (5): SETD7, SREBF2, SMAD1, SUPT4H1, TRIM32

Column: 13059_2019_1713_MOESM2_ESM.xlsx-Betw_DN-Unnamed_115
Caption: regulatory changes that are invisible to current analytical approaches. Thus, we generated healthy and T**2**  MSigDB enrichments for gene sets with altered centrality. (XLSX 14300 kb)
Genes (6): SMARCA4, TAGLN3, SMAD6, TRPV4, SSB, SIRT7

Column: 13059_2019_1713_MOESM2_ESM.xlsx-Betw_DN-Unnamed_116
Caption: regulatory changes that are invisible to current analytical approaches. Thus, we generated healthy and T**2**  MSigDB enrichments for gene sets with altered centrality. (XLSX 14300 kb)
Genes (6): TCF3, VPS72, SIX2, SMARCA4, SMARCB1, TADA3

Column: 13059_2019_1713_MOESM2_ESM.xlsx-Betw_DN-Unnamed_117
Caption: regulatory changes that are invisible to current analytical approaches. Thus, we generated healthy and T**2**  MSigDB enrichments for gene sets with altered centrality. (XLSX 14300 kb)
Genes (6): SMARCC1, WWC1, SMARCB1, TAF11, SLC9A1, TGIF1

Column: 13059_2019_1713_MOESM2_ESM.xlsx-Betw_DN-Unnamed_118
Caption: regulatory changes that are invisible to current analytical approaches. Thus, we generated healthy and T**2**  MSigDB enrichments for gene sets with altered centrality. (XLSX 14300 kb)
Genes (6): XRCC6, SMAD1, SMARCD1, SMARCC1, TAF6, TGIF2

Column: 13059_2019_1713_MOESM2_ESM.xlsx-Betw_DN-Unnamed_119
Caption: regulatory changes that are invisible to current analytical approaches. Thus, we generated healthy and T**2**  MSigDB enrichments for gene sets with altered centrality. (XLSX 14300 kb)
Genes (6): TRIM31, TCIRG1, SMARCD1, SMO, SMARCA4, YAP1

Column: 13059_2019_1713_MOESM2_ESM.xlsx-Betw_DN-Unnamed_120
Caption: regulatory changes that are invisible to current analytical approaches. Thus, we generated healthy and T**2**  MSigDB enrichments for gene sets with altered centrality. (XLSX 14300 kb)
Genes (6): YWHAQ, SMO, SNCA, TRIM32, TFE3, SMARCB1

Column: 13059_2019_1713_MOESM2_ESM.xlsx-Betw_DN-Unnamed_121
Caption: regulatory changes that are invisible to current analytical approaches. Thus, we generated healthy and T**2**  MSigDB enrichments for gene sets with altered centrality. (XLSX 14300 kb)
Genes (6): ZBED6, SMARCC1, SNCA, SREBF2, TP53INP2, TRPV4

Column: 13059_2019_1713_MOESM2_ESM.xlsx-Betw_DN-Unnamed_122
Caption: regulatory changes that are invisible to current analytical approaches. Thus, we generated healthy and T**2**  MSigDB enrichments for gene sets with altered centrality. (XLSX 14300 kb)
Genes (6): SUPT4H1, ZBTB42, SMARCD1, VPS72, SOD2, TRIM25

Column: 13059_2019_1713_MOESM2_ESM.xlsx-Betw_DN-Unnamed_123
Caption: regulatory changes that are invisible to current analytical approaches. Thus, we generated healthy and T**2**  MSigDB enrichments for gene sets with altered centrality. (XLSX 14300 kb)
Genes (6): WWC1, SMO, VPS72, ZBTB7A, SRCAP, TADA3

Column: 13059_2019_1713_MOESM2_ESM.xlsx-Betw_DN-Unnamed_124
Caption: regulatory changes that are invisible to current analytical approaches. Thus, we generated healthy and T**2**  MSigDB enrichments for gene sets with altered centrality. (XLSX 14300 kb)
Genes (6): XRCC6, SREBF2, SNRNP70, WWC1, ZC3H12A, TAF11

Column: 13059_2019_1713_MOESM2_ESM.xlsx-Betw_DN-Unnamed_125
Caption: regulatory changes that are invisible to current analytical approaches. Thus, we generated healthy and T**2**  MSigDB enrichments for gene sets with altered centrality. (XLSX 14300 kb)
Genes (6): SREBF2, YWHAQ, XRCC6, ZNF205, TCF3, SSU72

Column: 13059_2019_1713_MOESM2_ESM.xlsx-Betw_DN-Unnamed_126
Caption: regulatory changes that are invisible to current analytical approaches. Thus, we generated healthy and T**2**  MSigDB enrichments for gene sets with altered centrality. (XLSX 14300 kb)
Genes (5): TFE3, ZBED6, SUPT4H1, YTHDF2, ZNF219

Column: 13059_2019_1713_MOESM2_ESM.xlsx-Betw_DN-Unnamed_127
Caption: regulatory changes that are invisible to current analytical approaches. Thus, we generated healthy and T**2**  MSigDB enrichments for gene sets with altered centrality. (XLSX 14300 kb)
Genes (5): ZBTB42, TADA3, THOC5, YWHAQ, ZNF552

Column: 13059_2019_1713_MOESM2_ESM.xlsx-Betw_DN-Unnamed_128
Caption: regulatory changes that are invisible to current analytical approaches. Thus, we generated healthy and T**2**  MSigDB enrichments for gene sets with altered centrality. (XLSX 14300 kb)
Genes (5): ZBTB7A, TAGLN3, TAF11, ZNF593, TICAM1

Column: 13059_2019_1713_MOESM2_ESM.xlsx-Betw_DN-Unnamed_129
Caption: regulatory changes that are invisible to current analytical approaches. Thus, we generated healthy and T**2**  MSigDB enrichments for gene sets with altered centrality. (XLSX 14300 kb)
Genes (5): TBL1Y, TNIP1, ZNF524, ZC3H12A, TCF3

Column: 13059_2019_1713_MOESM2_ESM.xlsx-Betw_DN-Unnamed_130
Caption: regulatory changes that are invisible to current analytical approaches. Thus, we generated healthy and T**2**  MSigDB enrichments for gene sets with altered centrality. (XLSX 14300 kb)
Genes (5): TFE3, ZNF205, TP53INP2, TCEAL4, ZNF710

Column: 13059_2019_1713_MOESM2_ESM.xlsx-Deg_UP-Unnamed_9
Caption: regulatory changes that are invisible to current analytical approaches. Thus, we generated healthy and T**2**  MSigDB enrichments for gene sets with altered centrality. (XLSX 14300 kb)
Genes (22): SNAI2, MEIS3, CAND2, LARP1, RGMA, NR6A1, NOVA1, PPP1CA, FZD8, PHB2, MLXIPL, MYT1, DDX1, SRF, EAPP, VWC2L, USP2, CELF4, TRIM6, BCAS1, PF4, RAB26

Column: 13059_2019_1713_MOESM2_ESM.xlsx-Deg_UP-Unnamed_10
Caption: regulatory changes that are invisible to current analytical approaches. Thus, we generated healthy and T**2**  MSigDB enrichments for gene sets with altered centrality. (XLSX 14300 kb)
Genes (21): MEIS3, CAND2, EAPP, PF4, PHB2, LARP1, RGMA, NR6A1, FZD8, NOVA1, VWC2L, PPP1CA, MYT1, USP2, DDX1, CELF4, SRF, RAB26, MLXIPL, SNAI2, TRIM6

Column: 13059_2019_1713_MOESM2_ESM.xlsx-Deg_UP-Unnamed_11
Caption: regulatory changes that are invisible to current analytical approaches. Thus, we generated healthy and T**2**  MSigDB enrichments for gene sets with altered centrality. (XLSX 14300 kb)
Genes (19): PF4, SNAI2, VWC2L, PPP1CA, TRIM6, NOVA1, LARP1, NR6A1, USP2, RGMA, EAPP, MYT1, PHB2, SRF, DDX1, MEIS3, RAB26, MLXIPL, FZD8

Column: 13059_2019_1713_MOESM2_ESM.xlsx-Deg_UP-Unnamed_12
Caption: regulatory changes that are invisible to current analytical approaches. Thus, we generated healthy and T**2**  MSigDB enrichments for gene sets with altered centrality. (XLSX 14300 kb)
Genes (15): PPP1CA, USP2, RAB26, MLXIPL, SNAI2, VWC2L, FZD8, LARP1, SRF, NOVA1, TRIM6, PF4, NR6A1, RGMA, PHB2

Column: 13059_2019_1713_MOESM2_ESM.xlsx-Deg_UP-Unnamed_13
Caption: regulatory changes that are invisible to current analytical approaches. Thus, we generated healthy and T**2**  MSigDB enrichments for gene sets with altered centrality. (XLSX 14300 kb)
Genes (10): MEIS3, LARP1, VWC2L, NR6A1, SNAI2, TRIM6, RGMA, PHB2, USP2, SRF

Column: 13059_2019_1713_MOESM2_ESM.xlsx-Deg_UP-Unnamed_14
Caption: regulatory changes that are invisible to current analytical approaches. Thus, we generated healthy and T**2**  MSigDB enrichments for gene sets with altered centrality. (XLSX 14300 kb)
Genes (9): MEIS3, SRF, TRIM6, PF4, USP2, MLXIPL, PHB2, PPP1CA, VWC2L

Column: 13059_2019_1713_MOESM2_ESM.xlsx-Deg_UP-Unnamed_15
Caption: regulatory changes that are invisible to current analytical approaches. Thus, we generated healthy and T**2**  MSigDB enrichments for gene sets with altered centrality. (XLSX 14300 kb)
Genes (7): VWC2L, USP2, MLXIPL, SNAI2, TRIM6, NR6A1, RGMA

Column: 13059_2019_1713_MOESM2_ESM.xlsx-Deg_UP-Unnamed_16
Caption: regulatory changes that are invisible to current analytical approaches. Thus, we generated healthy and T**2**  MSigDB enrichments for gene sets with altered centrality. (XLSX 14300 kb)
Genes (5): USP2, SRF, SNAI2, PF4, NR6A1

Column: 13059_2019_1713_MOESM2_ESM.xlsx-Deg_DN-Unnamed_9
Caption: regulatory changes that are invisible to current analytical approaches. Thus, we generated healthy and T**2**  MSigDB enrichments for gene sets with altered centrality. (XLSX 14300 kb)
Genes (113): RBPJ, JUN, C1RL, FZD2, ZNF444, AKR1C2, SIRT6, WDR77, SMARCD1, EIF4G1, KLF6, RPS2, PSMB10, ETV6, OTX1, ZBTB16, PLA2G10, POFUT1, ARHGAP17, EPO, TARBP2, HMGA1, POLR2H, INPPL1, ZBTB7A, HIF1A, CILK1, HCFC1, FGF10, RBM39, E2F3, PARP10, PPRC1, CBX4, NOSTRIN, CTNND1, HGS, CCNE1, CDC6, PRDM16, RPL39, CTH, SLC9A1, PINK1, EXOSC5, RFX5, E2F1, HES6, ERF, ARRB2, ATF5, ABCF1, CTDSP1, H1-2, ELP1, ZNF710, TET3, SHC1, DAZAP1, NFKBIB, CHMP1A, ZFHX3, NACC1, IRF7, SRCAP, HNRNPUL1, MRTFA, HSF1, EPOP, RAF1, MYBL2, SAMHD1, BHLHA15, UBXN2A, OTUD7B, MKNK2, TRIM31, MYBBP1A, PSMD3, ZNF598, CC2D1A, PIWIL2, C5, MN1, NPAS2, KDM4A, NOS1, TRIB1, SALL2, POLD1, TOB2, RPLP0, PIM1, ZMIZ2, SETD7, NME2, PLA2G1B, MAP3K5, MAPK6, HAMP, EIF2AK3, AHCY, TACO1, SMARCD2, GATC, HMG20B, CAMK1D, DDX11, INHA, CEBPD, G6PC1, NUP85, FLII

Column: 13059_2019_1713_MOESM2_ESM.xlsx-Deg_DN-Unnamed_10
Caption: regulatory changes that are invisible to current analytical approaches. Thus, we generated healthy and T**2**  MSigDB enrichments for gene sets with altered centrality. (XLSX 14300 kb)
Genes (112): NUP85, INHA, SLC9A1, G6PC1, H1-2, TOB2, PRDM16, FGF10, TRIB1, POFUT1, UBXN2A, HNRNPUL1, CHMP1A, PLA2G1B, E2F1, NFKBIB, EXOSC5, RBM39, POLR2H, ZFHX3, FZD2, CDC6, ATF5, KDM4A, EPOP, PLA2G10, HIF1A, ZNF598, PPRC1, SHC1, CBX4, HSF1, MKNK2, HCFC1, FLII, HGS, CEBPD, PIWIL2, ETV6, CCNE1, EIF2AK3, NOSTRIN, PSMB10, CAMK1D, RPLP0, DAZAP1, HAMP, SAMHD1, RPS2, CTH, NOS1, E2F3, MN1, SIRT6, PINK1, POLD1, BHLHA15, RPL39, TRIM31, AHCY, NACC1, OTX1, HES6, IRF7, NPAS2, RAF1, WDR77, TACO1, TARBP2, SALL2, MYBBP1A, C5, AKR1C2, GATC, ELP1, SRCAP, HMGA1, ZNF710, MAPK6, EPO, ZBTB16, HMG20B, SETD7, PARP10, INPPL1, MAP3K5, C1RL, RFX5, TET3, DDX11, PIM1, ARHGAP17, EIF4G1, CTNND1, SMARCD2, CILK1, ZBTB7A, MYBL2, CTDSP1, ZNF444, ARRB2, CC2D1A, KLF6, MRTFA, PSMD3, RBPJ, NME2, OTUD7B, ERF, ZMIZ2, JUN, SMARCD1

Column: 13059_2019_1713_MOESM2_ESM.xlsx-Deg_DN-Unnamed_11
Caption: regulatory changes that are invisible to current analytical approaches. Thus, we generated healthy and T**2**  MSigDB enrichments for gene sets with altered centrality. (XLSX 14300 kb)
Genes (108): MYBBP1A, UBXN2A, PIWIL2, CTDSP1, RBM39, BHLHA15, SLC9A1, ZNF598, H1-2, NACC1, HSF1, E2F1, G6PC1, ELP1, INHA, NOSTRIN, MYBL2, HNRNPUL1, MN1, HMGA1, PLA2G1B, HCFC1, SMARCD2, TET3, RPLP0, FGF10, PINK1, ZNF444, PIM1, PLA2G10, EXOSC5, C5, IRF7, NFKBIB, MRTFA, OTUD7B, POFUT1, RPL39, CDC6, SIRT6, PRDM16, SHC1, OTX1, EIF2AK3, NPAS2, CC2D1A, ZBTB7A, HAMP, INPPL1, DAZAP1, HMG20B, SMARCD1, CILK1, C1RL, ARRB2, RPS2, PPRC1, ETV6, MAP3K5, SETD7, TRIB1, HIF1A, EIF4G1, CTH, GATC, TACO1, PARP10, SALL2, RAF1, PSMB10, HES6, SRCAP, ERF, POLD1, ATF5, NOS1, KDM4A, CCNE1, ZFHX3, WDR77, ZNF710, NUP85, CHMP1A, EPO, RFX5, TOB2, CTNND1, POLR2H, ZBTB16, MKNK2, CAMK1D, FZD2, DDX11, HGS, ZMIZ2, E2F3, NME2, TARBP2, CEBPD, MAPK6, SAMHD1, RBPJ, FLII, TRIM31, CBX4, JUN, PSMD3, KLF6

Column: 13059_2019_1713_MOESM2_ESM.xlsx-Deg_DN-Unnamed_12
Caption: regulatory changes that are invisible to current analytical approaches. Thus, we generated healthy and T**2**  MSigDB enrichments for gene sets with altered centrality. (XLSX 14300 kb)
Genes (105): PPRC1, SAMHD1, INPPL1, ZNF598, HMG20B, CEBPD, SHC1, POFUT1, KDM4A, HSF1, TACO1, CC2D1A, EPO, NOSTRIN, E2F1, E2F3, CDC6, ETV6, POLR2H, SRCAP, TET3, NME2, CBX4, ZBTB16, H1-2, TARBP2, INHA, HCFC1, PRDM16, OTUD7B, CHMP1A, PARP10, DAZAP1, PIM1, OTX1, DDX11, RPL39, NOS1, FZD2, CTH, CILK1, SALL2, NACC1, ZNF710, RAF1, PLA2G10, HGS, WDR77, SIRT6, PIWIL2, IRF7, G6PC1, HIF1A, JUN, RPS2, NPAS2, MKNK2, ZNF444, HAMP, C5, ERF, SMARCD1, BHLHA15, POLD1, RPLP0, CTDSP1, CAMK1D, NFKBIB, FLII, MAP3K5, HES6, CTNND1, PSMB10, ZFHX3, ELP1, EIF2AK3, EIF4G1, ZMIZ2, HNRNPUL1, HMGA1, MAPK6, RFX5, GATC, SLC9A1, MYBBP1A, RBPJ, MYBL2, UBXN2A, MRTFA, PSMD3, EXOSC5, TOB2, PINK1, RBM39, CCNE1, TRIB1, SETD7, MN1, NUP85, SMARCD2, FGF10, KLF6, ZBTB7A, TRIM31, PLA2G1B

Column: 13059_2019_1713_MOESM2_ESM.xlsx-Deg_DN-Unnamed_13
Caption: regulatory changes that are invisible to current analytical approaches. Thus, we generated healthy and T**2**  MSigDB enrichments for gene sets with altered centrality. (XLSX 14300 kb)
Genes (102): NOSTRIN, ETV6, KLF6, CTNND1, NFKBIB, PRDM16, TOB2, RBM39, TRIB1, HCFC1, CDC6, POLD1, MN1, RPLP0, JUN, POLR2H, KDM4A, EIF2AK3, UBXN2A, HNRNPUL1, INPPL1, RPS2, OTX1, DDX11, CC2D1A, E2F1, NOS1, RFX5, PARP10, PIWIL2, ELP1, CTDSP1, HAMP, ZFHX3, FZD2, HMGA1, TARBP2, EIF4G1, ZMIZ2, OTUD7B, E2F3, TET3, NACC1, RAF1, MAPK6, ZBTB7A, FLII, H1-2, TACO1, RBPJ, CAMK1D, HES6, PLA2G1B, PSMD3, SMARCD2, PPRC1, MKNK2, MRTFA, ZBTB16, CHMP1A, G6PC1, SRCAP, NPAS2, SETD7, SALL2, HIF1A, SLC9A1, CCNE1, ERF, IRF7, RPL39, NUP85, EPO, GATC, MAP3K5, MYBL2, INHA, HMG20B, CEBPD, SAMHD1, ZNF598, FGF10, HSF1, MYBBP1A, EXOSC5, POFUT1, SHC1, TRIM31, NME2, CILK1, PSMB10, DAZAP1, WDR77, ZNF444, HGS, PIM1, CTH, PLA2G10, PINK1, ZNF710, SMARCD1, SIRT6

Column: 13059_2019_1713_MOESM2_ESM.xlsx-Deg_DN-Unnamed_14
Caption: regulatory changes that are invisible to current analytical approaches. Thus, we generated healthy and T**2**  MSigDB enrichments for gene sets with altered centrality. (XLSX 14300 kb)
Genes (97): FZD2, E2F3, EIF4G1, TARBP2, EIF2AK3, NME2, HNRNPUL1, HMGA1, HIF1A, PIWIL2, ZFHX3, ELP1, MAPK6, GATC, ETV6, ZNF710, SHC1, NOS1, MYBL2, INPPL1, H1-2, SLC9A1, POLD1, IRF7, HAMP, PSMB10, HSF1, NPAS2, MKNK2, CTNND1, HGS, WDR77, NUP85, ZBTB7A, RBPJ, EXOSC5, PPRC1, CTH, POLR2H, DAZAP1, NFKBIB, CTDSP1, ZMIZ2, TRIM31, RPL39, CEBPD, PLA2G1B, KLF6, HCFC1, MYBBP1A, TRIB1, PINK1, CHMP1A, E2F1, OTX1, G6PC1, MRTFA, NOSTRIN, PARP10, SETD7, FLII, SAMHD1, KDM4A, RPLP0, PRDM16, JUN, PLA2G10, NACC1, CILK1, FGF10, RBM39, PSMD3, SALL2, DDX11, SMARCD2, POFUT1, ERF, CCNE1, CC2D1A, HES6, MAP3K5, ZBTB16, SIRT6, TET3, UBXN2A, HMG20B, INHA, RAF1, PIM1, SRCAP, RPS2, OTUD7B, EPO, MN1, RFX5, ZNF598, TOB2

Column: 13059_2019_1713_MOESM2_ESM.xlsx-Deg_DN-Unnamed_15
Caption: regulatory changes that are invisible to current analytical approaches. Thus, we generated healthy and T**2**  MSigDB enrichments for gene sets with altered centrality. (XLSX 14300 kb)
Genes (91): SMARCD1, PARP10, FGF10, PINK1, CTH, SLC9A1, WDR77, MKNK2, ELP1, KLF6, PRDM16, DDX11, INPPL1, SETD7, HNRNPUL1, ZBTB16, CEBPD, INHA, MYBL2, IRF7, MAPK6, TET3, PPRC1, CTDSP1, E2F3, RFX5, RPLP0, E2F1, SHC1, FLII, MRTFA, PIWIL2, HAMP, SIRT6, UBXN2A, POFUT1, HMG20B, NFKBIB, ZBTB7A, RBPJ, ZNF444, HES6, KDM4A, JUN, ZMIZ2, PLA2G10, RPL39, OTUD7B, SALL2, TRIB1, MYBBP1A, PIM1, NUP85, RBM39, NPAS2, G6PC1, ETV6, FZD2, PLA2G1B, SAMHD1, PSMB10, HGS, HMGA1, GATC, EPO, MAP3K5, POLD1, ERF, EIF2AK3, SRCAP, TOB2, NACC1, TACO1, CILK1, SMARCD2, ZNF710, POLR2H, HIF1A, H1-2, ZNF598, HSF1, ZFHX3, NME2, OTX1, RPS2, RAF1, HCFC1, NOS1, PSMD3, TARBP2, MN1

Column: 13059_2019_1713_MOESM2_ESM.xlsx-Deg_DN-Unnamed_16
Caption: regulatory changes that are invisible to current analytical approaches. Thus, we generated healthy and T**2**  MSigDB enrichments for gene sets with altered centrality. (XLSX 14300 kb)
Genes (83): SETD7, PIM1, H1-2, ZBTB7A, RBM39, SIRT6, INHA, TOB2, RFX5, ZBTB16, E2F3, POLR2H, PARP10, SAMHD1, OTX1, POLD1, HSF1, OTUD7B, RBPJ, ZMIZ2, PIWIL2, EIF2AK3, HCFC1, NOSTRIN, NME2, HGS, PPRC1, PINK1, SMARCD1, NFKBIB, FGF10, PLA2G1B, EPO, EXOSC5, MYBL2, PLA2G10, SMARCD2, EIF4G1, ELP1, ETV6, MAP3K5, HAMP, NPAS2, INPPL1, KDM4A, HES6, E2F1, POFUT1, MKNK2, RPLP0, RPL39, SHC1, HMGA1, TACO1, WDR77, CILK1, NACC1, PRDM16, ZFHX3, TRIM31, HNRNPUL1, MAPK6, PSMD3, NOS1, RPS2, HIF1A, SRCAP, NUP85, FZD2, PSMB10, CTH, ZNF710, MRTFA, FLII, TRIB1, ZNF444, TARBP2, DAZAP1, SLC9A1, JUN, RAF1, UBXN2A, SALL2

Column: 13059_2019_1713_MOESM2_ESM.xlsx-Deg_DN-Unnamed_17
Caption: regulatory changes that are invisible to current analytical approaches. Thus, we generated healthy and T**2**  MSigDB enrichments for gene sets with altered centrality. (XLSX 14300 kb)
Genes (79): MAP3K5, E2F1, RBPJ, HAMP, ZMIZ2, RAF1, OTUD7B, HIF1A, MRTFA, HCFC1, HSF1, NFKBIB, PRDM16, NPAS2, SHC1, WDR77, NME2, RPS2, MYBBP1A, PINK1, PIWIL2, SMARCD2, FGF10, SIRT6, NOS1, PPRC1, NOSTRIN, SALL2, KDM4A, ERF, TACO1, POLD1, PSMB10, INHA, TOB2, SRCAP, RBM39, IRF7, ZFHX3, ELP1, POLR2H, CILK1, TRIM31, EIF2AK3, ZNF598, TRIB1, UBXN2A, TET3, OTX1, FZD2, NUP85, TARBP2, RPL39, MKNK2, PLA2G1B, KLF6, POFUT1, JUN, PSMD3, RPLP0, NACC1, HES6, HMGA1, INPPL1, ZBTB7A, SMARCD1, PARP10, HNRNPUL1, MAPK6, HMG20B, PIM1, EPO, EXOSC5, ZBTB16, RFX5, MN1, SAMHD1, MYBL2, SLC9A1

Column: 13059_2019_1713_MOESM2_ESM.xlsx-Deg_DN-Unnamed_18
Caption: regulatory changes that are invisible to current analytical approaches. Thus, we generated healthy and T**2**  MSigDB enrichments for gene sets with altered centrality. (XLSX 14300 kb)
Genes (75): RPS2, SRCAP, IRF7, TOB2, KLF6, TRIM31, ETV6, POFUT1, ZBTB16, MKNK2, INPPL1, NUP85, NACC1, NME2, HSF1, POLD1, TET3, SETD7, MYBL2, HMGA1, EIF4G1, PPRC1, PLA2G1B, ZMIZ2, ZNF710, RAF1, WDR77, HGS, SMARCD2, ZFHX3, RBM39, PSMB10, SLC9A1, MAPK6, MRTFA, OTUD7B, RFX5, MN1, SAMHD1, NFKBIB, MYBBP1A, TRIB1, POLR2H, FGF10, NPAS2, OTX1, E2F3, SIRT6, RBPJ, PINK1, HNRNPUL1, NOS1, PSMD3, PARP10, MAP3K5, UBXN2A, JUN, ERF, HES6, SHC1, TARBP2, PRDM16, FLII, HMG20B, INHA, PLA2G10, ZBTB7A, SMARCD1, SALL2, ZNF444, ELP1, RPLP0, HIF1A, PIWIL2, PIM1

Column: 13059_2019_1713_MOESM2_ESM.xlsx-Deg_DN-Unnamed_19
Caption: regulatory changes that are invisible to current analytical approaches. Thus, we generated healthy and T**2**  MSigDB enrichments for gene sets with altered centrality. (XLSX 14300 kb)
Genes (71): MRTFA, HAMP, ZNF598, RPL39, NOSTRIN, MAP3K5, HSF1, INHA, INPPL1, HMG20B, POLD1, SAMHD1, NUP85, OTUD7B, RBM39, NME2, H1-2, RPLP0, FGF10, ZMIZ2, PPRC1, MYBBP1A, PLA2G10, RBPJ, TET3, G6PC1, SLC9A1, EIF2AK3, TARBP2, ZFHX3, NOS1, KLF6, ELP1, SIRT6, SMARCD2, PLA2G1B, PINK1, ZBTB16, ZBTB7A, PSMB10, TRIB1, PARP10, IRF7, SETD7, PSMD3, JUN, HMGA1, ERF, NPAS2, PIWIL2, ETV6, NFKBIB, SHC1, RFX5, WDR77, HCFC1, PIM1, MKNK2, RPS2, HIF1A, RAF1, FZD2, TOB2, SMARCD1, OTX1, HNRNPUL1, SRCAP, MAPK6, PRDM16, MN1, POLR2H

Column: 13059_2019_1713_MOESM2_ESM.xlsx-Deg_DN-Unnamed_20
Caption: regulatory changes that are invisible to current analytical approaches. Thus, we generated healthy and T**2**  MSigDB enrichments for gene sets with altered centrality. (XLSX 14300 kb)
Genes (63): MYBBP1A, PINK1, RPLP0, MYBL2, JUN, NPAS2, HMGA1, TRIB1, ZNF444, ZMIZ2, MN1, ZNF710, ZBTB16, HIF1A, RFX5, INPPL1, ELP1, MRTFA, OTUD7B, TOB2, OTX1, POFUT1, RBPJ, POLD1, PRDM16, RPL39, TARBP2, PPRC1, PLA2G10, SETD7, IRF7, HMG20B, FLII, SHC1, PIM1, NUP85, MAP3K5, NFKBIB, RBM39, HCFC1, TACO1, POLR2H, SAMHD1, SMARCD1, NOS1, EPO, HNRNPUL1, SLC9A1, PLA2G1B, HSF1, PARP10, RAF1, ZFHX3, HAMP, SRCAP, RPS2, INHA, SIRT6, WDR77, KLF6, PSMD3, PSMB10, NME2

Column: 13059_2019_1713_MOESM2_ESM.xlsx-Deg_DN-Unnamed_21
Caption: regulatory changes that are invisible to current analytical approaches. Thus, we generated healthy and T**2**  MSigDB enrichments for gene sets with altered centrality. (XLSX 14300 kb)
Genes (55): ETV6, RBPJ, RAF1, JUN, PIM1, PINK1, INHA, HSF1, RFX5, HES6, WDR77, RBM39, RPS2, HMG20B, TET3, NFKBIB, ZBTB16, TOB2, MYBBP1A, NUP85, MAPK6, ZMIZ2, RPLP0, RPL39, HCFC1, MRTFA, MAP3K5, NOS1, POLR2H, PIWIL2, ZFHX3, SMARCD2, KLF6, SLC9A1, SAMHD1, OTX1, PLA2G10, UBXN2A, ZNF598, SIRT6, SHC1, MYBL2, HIF1A, SMARCD1, TRIB1, TARBP2, SALL2, PPRC1, IRF7, PRDM16, PSMD3, INPPL1, HNRNPUL1, PLA2G1B, ZBTB7A

Column: 13059_2019_1713_MOESM2_ESM.xlsx-Deg_DN-Unnamed_22
Caption: regulatory changes that are invisible to current analytical approaches. Thus, we generated healthy and T**2**  MSigDB enrichments for gene sets with altered centrality. (XLSX 14300 kb)
Genes (47): FGF10, MKNK2, MRTFA, IRF7, OTX1, POLR2H, PLA2G1B, PRDM16, RPS2, SLC9A1, MYBBP1A, NOS1, KDM4A, SMARCD1, PSMB10, PINK1, ZBTB16, TOB2, NME2, POLD1, NPAS2, SHC1, WDR77, TRIB1, INHA, HIF1A, SMARCD2, SIRT6, SETD7, JUN, HMGA1, RPL39, MN1, RBPJ, TET3, RAF1, INPPL1, RBM39, RPLP0, POFUT1, PARP10, MAP3K5, HES6, MYBL2, PIM1, TRIM31, TARBP2

Column: 13059_2019_1713_MOESM2_ESM.xlsx-Deg_DN-Unnamed_23
Caption: regulatory changes that are invisible to current analytical approaches. Thus, we generated healthy and T**2**  MSigDB enrichments for gene sets with altered centrality. (XLSX 14300 kb)
Genes (47): MYBBP1A, ZBTB7A, MRTFA, SHC1, KDM4A, NOS1, SLC9A1, H1-2, PSMD3, TOB2, RPLP0, SMARCD1, PIM1, TRIB1, NME2, MAP3K5, ZBTB16, POLR2H, MYBL2, RBM39, HNRNPUL1, POLD1, SRCAP, PINK1, NACC1, PSMB10, RBPJ, TARBP2, SAMHD1, SIRT6, JUN, OTX1, RAF1, IRF7, KLF6, ZFHX3, SETD7, PIWIL2, UBXN2A, NFKBIB, RPS2, NUP85, WDR77, FZD2, OTUD7B, SMARCD2, HIF1A

Column: 13059_2019_1713_MOESM2_ESM.xlsx-Deg_DN-Unnamed_24
Caption: regulatory changes that are invisible to current analytical approaches. Thus, we generated healthy and T**2**  MSigDB enrichments for gene sets with altered centrality. (XLSX 14300 kb)
Genes (45): MYBBP1A, H1-2, PIM1, ZFHX3, JUN, TOB2, SMARCD2, ZBTB7A, RBPJ, PSMD3, POLR2H, TRIB1, NPAS2, PINK1, KLF6, MKNK2, PSMB10, SMARCD1, UBXN2A, SRCAP, PLA2G10, RPL39, NME2, RAF1, SETD7, RFX5, HMGA1, MAPK6, ZNF710, SLC9A1, NOS1, HCFC1, RPLP0, SIRT6, MYBL2, PRDM16, SHC1, ZBTB16, MAP3K5, RPS2, HSF1, PLA2G1B, TET3, NFKBIB, INHA

Column: 13059_2019_1713_MOESM2_ESM.xlsx-Deg_DN-Unnamed_25
Caption: regulatory changes that are invisible to current analytical approaches. Thus, we generated healthy and T**2**  MSigDB enrichments for gene sets with altered centrality. (XLSX 14300 kb)
Genes (39): TRIB1, HGS, HIF1A, SHC1, SAMHD1, RPLP0, SRCAP, PIM1, TET3, OTX1, RBPJ, INPPL1, TRIM31, HMGA1, ZBTB16, RPS2, NME2, PSMB10, OTUD7B, SALL2, PIWIL2, ZNF710, SMARCD2, PRDM16, PSMD3, RFX5, RBM39, ZFHX3, NOS1, MKNK2, MRTFA, INHA, HSF1, PLA2G1B, WDR77, RAF1, PINK1, TARBP2, NPAS2

Column: 13059_2019_1713_MOESM2_ESM.xlsx-Deg_DN-Unnamed_26
Caption: regulatory changes that are invisible to current analytical approaches. Thus, we generated healthy and T**2**  MSigDB enrichments for gene sets with altered centrality. (XLSX 14300 kb)
Genes (37): RPS2, PSMB10, PPRC1, TARBP2, SMARCD2, PSMD3, SETD7, HMGA1, SHC1, HIF1A, OTX1, HSF1, MYBL2, SRCAP, RBPJ, NOS1, PIM1, ZBTB7A, OTUD7B, TRIM31, INPPL1, ZFHX3, PRDM16, ZMIZ2, WDR77, NUP85, NPAS2, JUN, TRIB1, IRF7, PLA2G10, PINK1, SLC9A1, SIRT6, RFX5, PARP10, TOB2

Column: 13059_2019_1713_MOESM2_ESM.xlsx-Deg_DN-Unnamed_27
Caption: regulatory changes that are invisible to current analytical approaches. Thus, we generated healthy and T**2**  MSigDB enrichments for gene sets with altered centrality. (XLSX 14300 kb)
Genes (36): RBPJ, PINK1, SALL2, PRDM16, MAPK6, ZNF598, SAMHD1, SLC9A1, ELP1, PLA2G1B, PSMB10, NME2, IRF7, TRIB1, SMARCD2, WDR77, RAF1, HSF1, ZBTB16, PPRC1, HMGA1, POLR2H, ZNF710, SHC1, JUN, ZFHX3, OTX1, POLD1, PIM1, PSMD3, TARBP2, NPAS2, OTUD7B, SMARCD1, PLA2G10, RFX5
